Paper: PMC8814581
Source: Rummagene, which extracts columns of genes from supplementary tables. Genes are given as human symbols even where the study used another organism, and not in the table's order.

Column: fvets-08-814840.nxml--Unnamed_0
Caption: primers were determined by using standard dilution series. The primers used are listed in **Table 1**  Primers for real-time PCR analysesSREBP1cFASACC1PPARαCPT1ACPT2IL-6TNF-αGPR78ATF4ATF6sXBP1CHOPEIF2AASK1HSP70GAPDH
Genes (12): GPR78, MAP3K5, ATF6, CPT1A, CPT2, ATF4, EIF2A, FAS, DDIT3, HSPA1A, GAPDH, IL6
